Paper: PMC8901487
Gene lists read by software from the paper's tables and supplementary files (Rummagene). Names were converted to human gene symbols, whatever the organism studied; row order is not kept.

Column: Table_1.docx-0-TRIM
Caption: All TRIM-expression plasmids pTRIP-TRIMs-3FLAG-RFP used in this study were stored in our laboratory (**Table S1**)  Click here for additional data file
Genes (11): TRIM39 TRIM14 TRIM7 TRIM11 TRIM15 TRIM37 TRIM17 TRIM26 TRIM40 TRIM35 TRIM25

Column: Table_1.docx-0-TRIM_1
Caption: All TRIM-expression plasmids pTRIP-TRIMs-3FLAG-RFP used in this study were stored in our laboratory (**Table S1**)  Click here for additional data file
Genes (11): TRIM61 TRIM62 TRIM44 TRIM74 TRIM67 TRIM50 TRIM43 TRIM60 TRIM45 TRIM68 TRIM49
